Gene lists read by software from the paper's tables and supplementary files (Rummagene). Names were converted to human gene symbols, whatever the organism studied; row order is not kept.

Genes (1332): RAD51 LCMT1 CCNE2 NABP1 EP400 LSM11 CTNNB1 TRAPPC12 MEAF6 RACGAP1 MTUS1 PPP1CC ITGB1 TEX14 XRN1 MCPH1 PTPN3 SPTBN1 FANCM BAG6 PDE4DIP NES ZCWPW1 PLAAT3 PAF1 FOXJ2 WFS1 BMP7 CSNK1A1 PRDM5 DOT1L AGO4 TOM1L2 NANOS3 KLHDC8B FKBP6 TLK2 CEP44 HACE1 USP44 FYRD1 TTYH1 CREBBP TOP2B PML TEX11 KLHL42 PHACTR4 ARHGEF2 CAPN3 MLH1 HSPA8 CDC6 CATSPERZ BMI1 RTTN SNX18 USP26 SMARCAD1 RRM2 CENPT BUB1 SYCE2 PPP6C TP53 ILK LIG1 ULK4 GIGYF2 CIB1 CUL7 NSUN2 TCF3 AKNA PIN1 KAT14 CDCA3 RNF212B SNX9 CTDP1 IST1 STRA8 PIAS1 IRF1 GEN1 CCNDBP1 SPART HES1 CHMP2B TLK1 BLM LATS1 RAN TUBG2 USP22 MTBP SPC25 RUVBL2 NCAPG2 ZWINT CAMK1 CEP55 CDK5RAP2 CDK7 SKIL ADARB1 DCTN2 FNTA TEX15 MRNIP MLF1 KANK2 EXOC4 MIS18BP1 TIAL1 MEIOB CEP126 STAT5A ANK3 RTEL1 MARK4 CLTC SPDL1 ABL1 CHMP5 REEP3 CYLD LEMD3 CEP295 EP300 TDRD12 PPP1R13B XPO1 PPP2R5C DONSON GSPT2 CDK17 NCAPD2 USP39 CCNG1 CCAR1 AJUBA MYH9 CHTF18 RHOU PARD6B STAMBP SIK1 DDB1 RAB11A CLGN WRAP73 REC114 FANCA RNF4 CAT MAPK4 ETV5 KIT AAAS TICRR CALR NEK3 SIRT2 ZMPSTE24 KIFC1 RPS6KA3 FUBP1 TM4SF5 BUB3 SIAH2 EXOC5 GSK3B CHMP7 SAXO6 SH2B1 EIF4EBP1 SMC1B VEGFB STARD9 AHR EXD1 TRIM36 GAREM1 FGF3 AURKA CDC42 TUBB DPF1 NTMT1 ATP2B4 CENPE PIWIL2 RPRD1B CEP120 SMARCB1 BIRC6 CEP135 ATAD2 USP33 MRE11 CASP2 BNIP2 PTCH1 EXOC2 WDR5 DNA2 CDC34 PIBF1 PIK3C3 LIG3 GNL3 TERF1 PIM2 FOXK1 ANAPC10 CDC25C PBK CCDC124 DCUN1D3 PPP1R12A RASSF1 PPP2CA RNF8 KIF11 CUL4A KIF20B PARD6A USP28 THAP1 BAZ1B VCP OIP5 G2E3 MAP3K8 CLSPN TAF6 CPSF3 UIMC1 UHRF1 LIN9 RPL17 SSX2IP CDC73 RGCC CLOCK PKP4 HCFC1 NASP ANAPC13 RAD51AP1 SPIRE1 SIN3B BANP PRR5 ATF5 INO80 SMARCD3 HUS1 SPICE1 RPS3 PGGT1B NUGGC TXLNG BRIP1 RAB10 CHMP4C TERB2 RAE1 CEP63 BRD8 PRKCD AUNIP HAUS5 RB1CC1 HDAC8 UBE2C MSH2 CACUL1 CABLES1 KIF4A MLLT3 ANLN AMBRA1 BLCAP GPSM2 DDR2 KLHDC3 DBF4 ATRX GADD45GIP1 EVI5 CCNI GINS2 MIIP ERCC6 HAUS4 MDM2 MARF1 PRMT2 WDR76 LIN54 CKS1B SGF29 DDIT3 FGFR2 SKA2 DMRT1 HAUS7 MYH10 NANOG ANAPC2 SPRY2 JADE2 EXOC6 KLHL18 DRG1 PNPT1 EML4 BRCA2 TJP3 RAD54L NUMBL CNTRL PCM1 TMEM67 MCM5 ROCK2 NEK2 SHCBP1L NCAPD3 POGZ DOCK7 ARL3 SLBP CTDSP2 RPTOR CDK1 ARF1 WWTR1 FANCD2 USP3 CHMP2A ROCK1 UBR7 SPC24 RANBP1 CCNA2 USH1C GMNN TUBGCP3 JADE1 CDC5L ORC1 BARD1 KIF2C GAK TUBB6 EXOC6B ANP32B EPS8 TNKS BRD7 PLK2 RPS15A GOLGA2 PRIM1 KLHL22 KAT5 UBE2E2 RAD54B SRC CHMP1A CHAMP1 MBTD1 MDM4 MAPK13 NCOA3 MSH4 MDC1 POC1B MAD1L1 KDM8 UVRAG FHL1 PIK3R4 POU5F1 PSMG2 SIRT1 KIF3A USP19 CIT PKD2 PTPRK NME6 ZWILCH TPD52L1 TTK MAPK3 EPM2A CSNK2A2 FGF10 HECW2 ZFP36L1 SGK1 RAB11FIP4 STAG3 HORMAD2 TUBB4B SPAST PARD6G BIRC5 CDKN1A TOPBP1 CDCA8 STXBP4 BID RASSF4 CDC26 KNTC1 BOD1 BIN3 TSG101 ASZ1 CCNB1IP1 MCM8 CINP APC CPAP STK35 FAM32A E2F3 FOXN3 BORA WDR62 THOC1 BRDT STK11 RAD23A CENPC RAD9B CDC7 TRIM71 GINS1 CAMK2G BOP1 FBXL8 HTT STK10 POFUT3 HAUS6 ACTR5 RAB11FIP3 CTDSPL PCNP CNTROB BCCIP USP1 RAD1 PRKCE CRADD SYF2 MCTS1 ITGB1BP1 MAP1S TUBGCP4 ERCC1 MAPRE1 PPP2CB SETD2 CCND1 RALA BRD4 PSME2 E4F1 CDC20 CDC14A NSMCE2 MNAT1 CCNF PKD1 KHDRBS1 DAZL TXNL4B RPL24 ID2 CDCA5 PARD3 PAFAH1B1 BANF1 TRRAP TUBA4A CUL4B TYMS ING3 SYCP2L FBXW11 TFDP1 MAEL NEDD1 HAUS8 ANAPC5 PRR11 AKAP8 PBRM1 SBDS MAPK8 SACK1D CDT1 NDC1 CGREF1 PKMYT1 LSM10 FBXW7 BACH1 RNF167 YBX1 PES1 UPF1 ZFYVE19 SKA3 KAT2B NPM1 KIFC2 JTB CTBP1 KIF20A ARL8B MFN2 AKT1 GNAI1 EPB41L2 SMARCA5 CCNE1 NUP214 PRPF40A BTG2 EXOC1 ZIC3 DCTN1 BMAL1 SASS6 NEK6 LMNA ATM WTAP MEIOC TRIM35 SND1 YTHDC2 MELK PLEC REC8 CHMP4B BCL7B MTA3 KIF13A HAUS1 CDC27 YTHDF2 MED1 SPIRE2 TTLL12 GIT1 TUBA1B DR1 RRM2B PINX1 PLCG2 TTL CENPK SLC16A1 LARP7 AHCTF1 CENPA ACTR8 SHOC1 PDIK1L NDC80 BCL2L1 LBH EIF4G1 SKP2 ESX1 MAPRE2 ARID1A RPS6KB1 BCL7A BABAM2 SPECC1L CDKN2B ARHGEF10 KDF1 GTPBP4 NCOR1 ARID1B METTL13 NDEL1 MAD2L1BP SENP2 SYDE1 CDK11B RAD9A LBR MNT PCNA MEPCE AURKB TRIM59 CCNG2 NF2 TFDP2 MAP2K1 PSMC3IP SDCBP ANXA11 ANAPC16 DUSP3 YWHAE CSNK1D NAA50 LMLN IQGAP3 CEP72 MCM7 RBL1 CEP76 BECN1 LLGL2 ESCO1 RABGAP1 ORC6 CCNY DLGAP5 BCL7C EPC2 CAST HFM1 PDS5B MAU2 WASL CDK20 BIN1 FGF4 CCND3 DDX11 FBXO5 PPM1D CDC25A TLE6 EXOC3 PDGFC ODF2 LATS2 CLASP1 FSD1 RALB CLTA NUF2 FEM1B RANGAP1 PTPN11 RPS27L PPP2R2D CKAP5 ARL8A NRDE2 DDX3X DCTN6 CDK5RAP1 CDC25B CCNT2 MCRS1 BMP4 CCNK PARP9 PRDM9 SMC4 KIF3B PIM3 CD2AP BIRC3 PTTG1 SPOUT1 SLC25A31 SMARCA4 SYCP1 CDC123 VPS4B SLF1 FNTB MECP2 RPA1 SMARCC1 PIK3CB DSN1 MAD2L1 SPIN1 SYCE3 NSFL1C SGO1 BAP1 RPA3 KATNA1 CCDC61 BIRC2 CENPW FAM110A YEATS2 GNAI3 RBM7 CENATAC EHMT2 TPRA1 KIZ UCHL5 CDK10 PPP1CB E2F4 UBR2 LLGL1 PIDD1 AURKC NR2C2 FBXL17 DYNC1H1 DAXX TCF19 WASHC5 CCNH CEP192 NEK9 EIF4E PDCD6IP PKN2 CEP250 UBE2L3 TSC1 INCENP RAD21 DDX4 GNAI2 INTS7 NDE1 SMC5 PDS5A TUBB3 CIRBP PCNT PHF8 SLF2 EPC1 CALM2 DAB2IP TMPO EML3 CENPS NRAS RECQL5 STX2 CEP164 ING5 EIF4G3 TSC2 KIF18A STAT3 UBE2S MBD4 SIPA1 RFWD3 KNSTRN RPS6 SPAG5 ARL2 TAF2 CCNB2 TOP1 PTPN6 APEX1 SAC3D1 MYO19 YY1 CDK16 PMS2 TERT INO80D CHMP3 PAX6 DYRK3 GIPC1 POU4F1 DUSP1 MAD2L2 EME1 EXT1 NBN RASSF2 CDK4 ANKRD31 CCNC CDCA7 E2F2 MAP9 CBX5 PLK1 RBL2 TET2 TUBB2A ANAPC1 IQGAP1 ZW10 ZNHIT1 NUMB ABRAXAS1 CLIC1 LEF1 CEP85 ESRRB CDKN2A TRIP13 UHRF2 RRP8 KAT7 NPAT TASOR UHMK1 CFL1 FBXO7 TOGARAM1 RAD51D DSTN CDC16 CCP110 M1AP STAG1 HHEX PLSCR1 KIF15 PHB2 SIN3A HACD1 TUBGCP2 ING2 KIF14 SRA1 NFRKB ASPM DPF2 MIS12 PLK4 AVEN DIXDC1 IGF1 MCM2 STRADB SMC1A TFPT CDC23 DSCC1 SKA1 ABRAXAS2 DYNLT3 HMGB1 RAB35 CCDC57 MEIS2 TIPIN MOV10L1 ZPR1 PIMREG NUDC TAOK3 CENPF TOP3A MITD1 MAPK1 LSM14A RIOK2 ANAPC15 DTX3L CSPP1 INIP CDK5RAP3 TACC3 HJURP APPL2 EZR E2F6 BTRC KMT2E GBF1 SMARCC2 POLD3 SGSM3 WDHD1 FANCI ADAM17 PRCC BIRC7 EIF2AK4 BOLL MN1 DYNC1LI1 VCPIP1 AZI2 LGMN SDCCAG8 CPEB1 CETN2 NFE2L1 BAX UNG NAT10 EZH2 GAS2L3 ASNS CHFR CNTLN PMF1 ERCC4 SMARCA2 WDR12 TIMELESS HORMAD1 TBCD YEATS4 E2F8 ANKRD17 NEK4 RBBP4 HAT1 PSMD13 WAC ARID2 SH3GLB1 DPPA3 NUP88 MKI67 CTC1 RCC2 FBXO31 MYBBP1A MAEA APBB2 NCAPH2 UBXN2B NOP53 ATRIP PLRG1 CENPU ATF2 MAP4 SCRIB GTSE1 TADA3 MASTL KIF2A IGF1R COPS5 TUBD1 SUN1 KPNB1 HPGD PSME3 RPL26 PLK3 RPA2 SMC2 NIN CDCA2 TERF2 TPR CAMK2D FOXM1 TRIM37 TESMIN DICER1 NR4A1 DTL VEGFA TACC2 SDE2 CTCF PPM1G PTEN TACC1 NHERF1 PDCD2L LIF RIF1 APPL1 NACC2 PPP3CA EFHC2 RRM1 GJA1 BBS4 TRIM39 MORF4L1 INO80E NUPR1 CHAF1B E2F1 EGFR MCMBP MICAL3 CHEK1 VRK1 ZFYVE26 INTU CCSAP ANAPC11 HINFP APBB1 FLCN SYCE1 NCAPG UXT KLF4 STIL SFRP1 RCBTB1 BCR KLHL13 FBXO4 NIPBL XRCC2 NUP37 CELF1 CHAF1A PIM1 PDGFA DMAP1 TIPRL PRKACA MZT1 ACTR3 SMYD5 FZR1 INTS3 CRY1 RNF2 GPSM1 PSRC1 NAE1 MAP3K20 TUNAR MCM3 RINT1 MYB CETN3 GATA3 VANGL2 TUBGCP5 CCNB1 POLE KIF23 UBE2I AZIN1 ING1 RACK1 PMP22 STRADA CROCC MCM6 BTG3 DAPK3 TMOD3 MCMDC2 SLX4 HEXIM2 RARA CASP3 USP16 CASP8AP2 TFAP4 MCM4 JADE3 CENPQ PHGDH TRIOBP DMD STEAP3 BRCC3 ZC3HC1 MYC AK1 URGCP TUBB2B EXOC7 ARPP19 FZD3 SFRP2 ETAA1 LRP6 CDK9 CUL3 PRICKLE1 FOXJ3 TOM1L1 SHB TAF1 MAPK6 BCL2L11 ANKLE2 OOEP DDIAS KIF22 PSMA8 RPS6KA2 CENPH MORF4L2 CCNJ LIMK2 MBIP LMNB1 SIAH1 WIZ WAPL PHF13 CHORDC1 INTS13 THOC5 ZBED3 INO80C ANP32E TAOK1 USP47 MIS18A POC5 RPL23 HNRNPU KMT5A TUBG1 ANAPC7 RHOA ILKAP RDX CDK5 RSPH1 FLNA HMGA2 CALM1 ORC4 DMRTC2 PRDM15 HSF2BP ZSCAN21 THOC2 POLA1 CEP97 APEX2 UNC119 HSF1 SMC3 POLDIP2 BRCA1 ACTL6A MRGBP PDPN RFC2 NLE1 AATF MYBL1 CNTD1 CCNT1 CDC14B RHNO1 TBX3 NSL1 CKS2 CCNL2 PRKDC RAD51B EFHC1 PAXIP1 HSP90AB1 TBCE ENSA RUVBL1 APBB3 TENT4B ZBTB17 KATNB1 PRKACB BABAM1 HAUS2 CCNL1 SON TAOK2 STMN1 DLG1 CDKN3 ESPL1 LRRCC1 C2CD3 NOTCH1 ECD HELLS NEK1 CCAR2 SUV39H2 ERCC6L MNS1 FEN1 MYBL2 EPB41 ANAPC4 DIS3L2 TADA2A TARDBP PUM1 MAJIN TUBGCP6 NUP153 SMARCE1 JPT1 ARL6IP1 AKAP8L YWHAH CAMK2B UBE2B CLASP2 ACVR1B RAD50 ERCC3 ESCO2 CCPG1 NUMA1 ITGB3BP RB1 ATAD5 CHEK2 OBSL1 PCID2 ZNF318 LIG4 MLH3 RTKN CDK6 TUBA1C SMARCD1 UBA3 RBBP8 CEP131 NCAPH USP9X MND1 DNMT3L TOP2A GTF2B RAD51C E2F7 DCLRE1A SFPQ CEP68 TTC28 HMMR CCNJL CDC45 POC1A LZTS2 SENP6 HDAC3 DMC1 ALMS1 CEP152 PPP1R10 DGKZ PPP2R1A PTPA IFFO1 ECT2 EXO1 SETDB2 CRLF3 BUB1B KIF18B CKAP2L SUN2 RECQL4 ACTR2 STAT5B CKAP2 TPX2 ANGEL2 KLHL21 VEGFC FBXL3 RCC1 SIRT7 PHIP GATA6 USP37 VPS4A HMCN1 APP VPS72 NUBP1 SRPK2 ZZZ3 HRAS RTF2 CDK18 RNASEH2B MADD MAPK14 HMGB2 STAG2 AVPI1 SENP5 IK GAS2 XIAP GINS3 SMARCD2 CSNK2A1 FGFR1 RAD17 OFD1 E2F5 TUBA1A CENPV KNL1 NUSAP1 TUBE1 FIGNL1 DDX39B XPC METTL3 RMI1 ATR
Column: 41592_2024_2471_MOESM3_ESM.xlsx-mESC_Cycle-Unnamed_0

Genes (160): CIT CEP120 CDK1 CKAP2 AZIN1 KIF20A HELLS SPAG5 CDC27 YTHDF2 CENPA SACK1D CCNB1 TOPBP1 TIPIN ATAD2 CEP85 LBR CDK7 NUF2 RRM2 SLBP APBB2 KIF11 MSH2 TFDP2 DYNC1LI1 CEP192 CDCA8 SRPK2 UNG KIF20B CHAF1B NIPBL HMMR RAD51 BUB1 DLGAP5 SON BLM CALR UHRF1 CDC6 KIFC1 CKAP5 SENP6 FBXO5 USP1 PRC1 CBX5 ATRX CENPE NASP PKP4 PIN1 CENPF E2F3 CDCA2 HSPA8 RRM1 TIMELESS TACC3 ANLN CREBBP JPT1 RAD50 SDE2 GAS2L3 DBF4 CALM2 ANP32E HJURP TTC28 ZFP36L1 ARL6IP1 GIGYF2 KIF2C NCAPD2 AURKB MAD1L1 G2E3 MASTL CCNF CASP8AP2 CCND1 HMGB2 MIS18BP1 MCM5 EZH2 AURKA INCENP RFC2 CDK5RAP2 GMNN JADE1 KIF14 RAD21 ANP32B MCM4 RHOA MCPH1 MKI67 SPDL1 BRCA2 CDC45 RACGAP1 PHIP WDR76 DSCC1 BRIP1 POLA1 CTCF CKS2 RDX TOP2A CLSPN CDC25C HAT1 RPA2 TMPO DOT1L NUSAP1 ASPM ORC1 NDC80 SFPQ TPX2 BRD4 TAOK3 GTSE1 KIF23 CDKN3 INO80 TRIM59 CKAP2L MCM6 PUM1 BIRC5 ECT2 CCNE2 DDX11 DTL NUMA1 CENPU SMC4 BUB1B RCC1 CCNB2 HSP90AB1 PTTG1 UBR7 ESCO2 BUB3 POLD3 RANGAP1 TUBA1C TTK RAD51AP1 PIK3C3 ANKRD17
Column: 41592_2024_2471_MOESM4_ESM.xlsx-Fibro_Cycle-Unnamed_0

Paper: PMC11621032
